Paper: PMC10067935 (part 3 of 4)
Gene lists read by software from the paper's tables and supplementary files (Rummagene). Names were converted to human gene symbols, whatever the organism studied; row order is not kept.

Column: 41598_2023_32569_MOESM1_ESM.xlsx-S7_Table_GWAS_genes-S7_Table_AsA_validation_GWAS_SNP-predicted_genes
Caption: were in coding regions (3′UTRs, 5′UTRs, synonymous and non-synonymous) (Fig. 1B and Supplemental Table **S1**)  Supplementary Tables
Genes (1509): A1BG, ABCA2, ABCB5, ABCD2, ABCG4, ABHD12, ABHD17B, ABLIM1, ABO, ABT1, ACADVL, ACIN1, ACKR5, ACSL1, ACSM1, ACSM3, ACSM5, ACTG2, ACTL8, ADAM18, ADAM23, ADAMTS3, ADCY10, ADCY3, ADGRB3, ADGRF1, ADO, AEBP2, AFF1, AGER, AGFG1, AGO1, AGO3, AGO4, AGPAT1, AHCY, AHI1, AHNAK2, AIF1, ALCAM, ALDH1A1, ALDH8A1, ALDH9A1, ALOX15, AMD1, AMZ2, ANAPC13, ANAPC7, ANGPT2, ANGPTL3, ANK3, ANKAR, ANKEF1, ANKHD1, ANKRA2, ANKRD13C, ANKRD45, ANKRD61, ANKRD62, ANKRD7, ANKS1B, ANXA10, AP5B1, APH1B, APIP, APOL3, APOL4, APOLD1, APOM, APPL1, AQP1, ARAP1, ARCN1, AREG, ARF4, ARHGAP10, ARHGAP11B, ARHGAP42, ARHGEF17, ARHGEF28, ARHGEF4, ARL6IP6, ARMC3, ARMH1, ARPC3, ARPC4-TTLL3, ARPP19, ARRB1, ARRB2, ARSB, ARSG, ASAH1, ASB14, ASL, ASNSD1, ASPG, ASTN2, ATF6B, ATG16L2, ATG5, ATMIN, ATOSA, ATP10A, ATP2A2, ATP5MG, ATP5MJ, ATP6V0B, ATP6V1C2, ATP6V1D, ATP6V1G2, ATRNL1, ATXN1, AUP1, AXDND1, B3GAT1, B4GALNT2, BACH2, BAG2, BAG5, BAG6, BCHE, BCL11A, BCL9L, BCLAF1, BCO1, BCS1L, BEND6, BEST4, BLK, BLMH, BLTP3A, BMI1, BMP5, BMP6, BMPR1B, BNIPL, BOLA2, BOLA3, BPIFB6, BRD2, BTBD19, BTNL2, C10orf67, C10orf90, C12orf76, C14orf119, C14orf180, C14orf93, C1GALT1, C1orf198, C1orf216, C2, C2CD3, C2orf78, C2orf81, C3orf52, C4A, C4B, C4orf46, C6orf118, C6orf136, C6orf15, C6orf163, C9orf152, C9orf85, CA13, CAAP1, CACNA2D3, CALD1, CALML6, CALU, CAMK2G, CAPN9, CAPS2, CARMIL1, CASP1, CATSPERB, CBFA2T3, CBLB, CBX5, CCDC117, CCDC136, CCDC14, CCDC144A, CCDC183, CCDC196, CCDC74B, CCDC85A, CCDC86, CCHCR1, CCL17, CCL20, CCL22, CCND1, CCNE2, CCR1, CCR3, CCR5, CCR9, CCRL2, CCSER1, CCT6A, CCT8, CCZ1, CCZ1B, CD226, CD274, CD2BP2, CD38, CD44, CD46, CD47, CD5, CD80, CDC42SE1, CDC7, CDCA7, CDH1, CDH18, CDH20, CDH24, CDH3, CDH4, CDKL1, CDKL3, CDSN, CDYL2, CEBPE, CELF4, CELSR1, CEMIP2, CENATAC, CENPL, CENPN, CENPQ, CEP170B, CEP44, CEP63, CEP97, CERKL, CERS2, CFAP54, CFAP74, CFAP91, CFH, CFHR1, CFHR3, CHEK2, CHN2, CHORDC1, CHRDL2, CHRFAM7A, CHRNA7, CHTOP, CIAPIN1, CIRSR, CITED2, CLBA1, CLDN11, CLEC16A, CLGN, CLIC1, CLSPN, CLYBL, CMC2, CMYA5, CNBD1, CNOT9, CNST, CNTN4, CNTN5, CNTN6, CNTNAP2, CNTNAP5, COA7, COL11A2, COL28A1, COL8A1, COL8A2, COLQ, COPRS, COQ9, CORO1A, COX6B1, COX7A2L, CPA6, CPB2, CPO, CPOX, CPSF2, CPVL, CRCP, CREB3L4, CRIPTO, CRISP2, CROT, CRTC1, CRYBG3, CRYZ, CSF1R, CSGALNACT1, CSMD1, CSNK1G3, CSNK2B, CSRNP3, CSTA, CTAGE6, CTBS, CTNNA3, CTSB, CTSO, CTSW, CUL5, CWF19L2, CX3CL1, CXCL16, CXCR5, CXCR6, CYB5B, CYP21A2, CYP24A1, CYP27A1, CYP27B1, CYP39A1, CYP4A11, CYP4A22, CYP4B1, CYP4X1, CYP4Z1, CYREN, CYTH3, DAAM1, DAB2, DACH1, DAGLA, DAND5, DAPK2, DAW1, DCAF12, DCAF4L1, DCAF6, DCK, DCLK2, DCLRE1A, DCT, DCTN1, DCUN1D3, DDR1, DDX39B, DDX46, DDX6, DECR1, DEF6, DEFB134, DENND3, DENND6A, DERA, DGUOK, DHX15, DIS3L2, DKK2, DLD, DLG2, DLGAP1, DLGAP3, DMRTA1, DMXL2, DNAAF10, DNAH12, DNAJA3, DNAJC1, DNER, DOC2A, DOK4, DOK6, DPAGT1, DPF2, DPH6, DPP6, DPT, DPY30, DRAM1, DTNB, DTWD2, DUSP11, DUSP18, DYNLRB2, DYNLT1, DYNLT4, E2F5, EBLN2, ECHDC2, EDARADD, EDNRB, EEFSEC, EFEMP2, EGFR, EHBP1L1, EIF1AD, EIF2AK1, EIF2AK2, EIF2B3, EIF2S1, ELF1, ELMOD1, ELMOD2, ELOC, ELOVL4, ELP4, EMB, EMCN, EML4, ENDOU, ENOX1, ENTPD6, EPB41L4A, EPHA3, EPHA4, EPHB6, EPHX2, EPM2A, ERBB4, ERBIN, EREG, ERI2, ERN1, ERO1B, ESPNL, ETFDH, ETS1, ETV2, EVA1A, EVA1B, EXOSC4, EYS, F13A1, FAM133B, FAM13A, FAM149A, FAM163A, FAM167A, FAM168A, FAM174A, FAM177A1, FAM20A, FAM20B, FAM216A, FAM220A, FAM47E, FAM81B, FAN1, FANCC, FASTKD2, FAT3, FBXL22, FBXO8, FBXW5, FCHSD2, FCSK, FDFT1, FER, FERRY3, FEZ2, FGF19, FGF2, FGG, FIBP, FIGN, FIGNL1, FKBP14, FKBP9, FKBPL, FLNB, FLNC, FLOT1, FOLH1, FOXD4L1, FOXL2, FOXP2, FOXR1, FRAS1, FRMD4A, FRMD8, FRRS1, FRS2, FSTL5, FUT9, FYCO1, G2E3, GABARAPL1, GABBR1, GABRG3, GAL3ST3, GALM, GALNT13, GALNT15, GALNT17, GALNT8, GALNTL6, GALT, GAN, GAP43, GARIN1A, GAS1, GASK1B, GBE1, GBGT1, GCDH, GCSAM, GCSH, GDPD3, GFM1, GFPT2, GGH, GLCE, GLRA1, GLS, GLS2, GLTP, GMDS, GNB1, GNB5, GNG5, GNS, GOLGA8H, GOLGA8Q, GOLGA8R, GOLGA8T, GOLIM4, GOLPH3L, GP2, GPATCH2, GPBP1, GPC6, GPN3, GPR137B, GPR149, GPR160, GPRIN2, GPSM3, GPT, GPX5, GPX6, GRHL3, GRIA4, GRIP1, GSC, GTF2E2, GTF2I, GTF2IRD1, GTF2IRD2, GUSB, GXYLT2, GZMA, H1-5, H1-7, H2AC25, H2AX, H2BC12, H2BC13, H4C12, H4C13, HACD2, HACE1, HAUS4, HBS1L, HCN1, HECTD3, HEMK2, HERC1, HIBCH, HINFP, HIP1, HLA-DQB2, HOMEZ, HORMAD1, HPF1, HSD17B3, HSDL2, HSP90AB1, HSPA1A, HSPA1B, HTR1E, HTR5A, HTRA2, HVCN1, HYAL4, HYOU1, IAH1, IBA57, IFI27, IFI27L1, IFI44, IFNA21, IFNGR1, IFT81, IKBKE, IKZF1, IL11RA, IL15, IL17RD, IL1RAP, IL20RB, IL25, IL31RA, IL7R, ILDR2, ILRUN, IMP4, IMPA2, IMPG2, INO80E, INPP4B, INTS15, INTS8, INTU, IRF5, ITGA3, ITGAL, ITGB2, ITGB5, ITPR3, ITPRID1, JADE2, JAK2, JAZF1, KALRN, KAT5, KATNBL1, KCNG3, KCNH1, KCNH7, KCNH8, KCNIP4, KCNJ2, KCNK7, KCNQ5, KCNT1, KCTD16, KCTD7, KCTD8, KDM4A, KERA, KIAA0319L, KIAA1586, KIAA1958, KIF24, KIF26A, KIF2B, KIF5C, KIFC1, KIFC2, KLB, KLC1, KLF12, KLK14, KLK7, KLRC1, KLRC2, KLRC3, KLRC4, KLRD1, KLRK1, KRABD3, KREMEN1, KRT25, KRTAP10-10, KRTAP13-1, KSR1, L3HYPDH, LACC1, LACTB, LAMA2, LAMP1, LARGE1, LARS2, LBH, LCN15, LCN8, LGALS9, LHX4, LIAS, LPP, LRBA, LRFN2, LRFN5, LRP1, LRP2BP, LRRC18, LRRC28, LRRC34, LRRC37B, LRRC39, LRRC52, LRRCC1, LRRIQ1, LSAMP, LSM2, LSM8, LST1, LTA, LTB, LTBP1, LTBP3, LUZP2, LXN, LY6G6C, LYPD6, LYPD6B, LYSMD1, LYSMD2, LYSMD4, LYZL1, M1AP, MAB21L2, MAEL, MAGI2, MALRD1, MAMDC4, MAN1A1, MAP2, MAP3K11, MAP3K20, MAP7D1, MAPK13, MAPK14, MAPK3, MAPK9, MAPRE2, MARCKS, MARK3, MAS1L, MCCD1, MCPH1, MCTP1, MDFIC, MDH1B, MECOM, MEF2A, METTL25, METTL9, MFF, MFSD1, MGAT3, MGAT4C, MGAT4D, MGLL, MGST3, MICA, MICB, MICU2, MIOS, MIPOL1, MLF1, MLIP, MLLT11, MLPH, MMAA, MMP23B, MMUT, MOB1A, MOB1B, MOCS1, MOG, MOGS, MPC2, MPIG6B, MPV17, MPZL1, MRM3, MROH2B, MRPL13, MRPL19, MRPL48, MRPL55, MRPS21, MRPS6, MS4A10, MS4A6E, MSRB2, MT1F, MTHFD2, MTHFD2L, MTMR10, MTNAP1, MTSS2, MUC13, MUC22, MUCL3, MYEOV, MYH6, MYH7, MYL12A, MYL12B, MYNN, MYO1A, MYOM1, MYRF, MZT2B, NAA10, NAAA, NAALADL2, NAB2, NAF1, NALF1, NANP, NAT1, NAV2, NBN, NBPF1, NCAM2, NCR3, NDEL1, NDST4, NDUFAF6, NEDD1, NEFH, NEGR1, NEIL2, NEK1, NEK2, NELL1, NEU1, NEU3, NEUROD6, NFATC3, NFKBIL1, NID1, NINL, NIPAL3, NKAIN2, NKAIN3, NKAPL, NLGN1, NLRC4, NLRX1, NMNAT3, NMUR2, NOL4, NOS2, NOTCH3, NOTCH4, NOX5, NPAS3, NPIPB11, NPIPB12, NPY1R, NPY2R, NPY5R, NR2F2, NRXN3, NSG2, NT5C3A, NTF3, NTPCR, NTS, NUBPL, NUDT2, NUP210L, NXPE3, NYAP2, OAS2, OAS3, OBP2B, OBSCN, OCM, ODF1, OLIG3, OPN1SW, OPTC, OR10A7, OR11A1, OR2B6, OR2H1, OR2J3, OR2L13, OR2M4, OR2M5, OR4K1, OR52A5, OR5AC2, OR5H15, OR5H2, OR5K4, OR5V1, ORC3, ORMDL1, OSGEPL1, OSGIN2, OVOL1, OXER1, OXGR1, P2RX5, P2RY2, P2RY6, P4HA1, PAAF1, PABPC4L, PABPN1, PADI4, PAK5, PALM2AKAP2, PALS1, PANK4, PAPOLB, PAQR5, PARM1, PARP11, PARP8, PARPBP, PCDH10, PCDH15, PCDHA1, PCNX2, PCNX3, PCSK2, PDCD10, PDE2A, PDE4D, PDE7B, PDE8B, PDF, PDHX, PDIA6, PDXK, PDZRN3, PDZRN4, PELP1, PERP, PEX13, PFKM, PGA3, PGBD1, PGR, PHACTR1, PHC3, PHF1, PHLDB1, PHPT1, PI4K2B, PID1, PIK3C3, PIKFYVE, PIP4K2A, PKD1L2, PKP4, PLA2G15, PLA2G7, PLAAT3, PLCB1, PLCB4, PLCD4, PLD4, PLEK2, PLEKHB1, PLK3, PLXDC1, PMCH, PMS1, PMS2, PODN, POGK, POGZ, POLA2, POLR1H, POLR2B, POLR2C, POM121L2, POTED, POU2AF2, POU5F1, PPARGC1B, PPEF2, PPHLN1, PPIB, PPID, PPP1CC, PPP1R11, PPP1R13B, PPP1R18, PPP1R1A, PPP1R8, PPP1R9A, PPP2CA, PPP2R3C, PPP4R2, PPTC7, PRDX1, PRDX6, PRELID2, PRKACB, PRKCB, PRKCI, PRKG1, PRMT5, PRORP, PRP4K, PRR15, PRRC2A, PRRT1, PRSS16, PRSS48, PRUNE1, PSD3, PSMA6, PSMB11, PSMB5, PSMB8, PSMB9, PSORS1C1, PSORS1C2, PTAFR, PTGDR, PTGS2, PTH2R, PTPN18, PTPRC, PTPRD, PTPRK, PXYLP1, PYGB, RAB17, RAB23, RAB3C, RAB44, RAB6A, RAB6C, RABGAP1L, RABGEF1, RAD23B, RAD51B, RAD9B, RADIL, RALGPS2, RALYL, RAPGEF2, RAPGEF3, RAPGEF4, RARRES1, RASA1, RASGRP1, RASGRP3, RASSF9, RBFOX3, RBIS, RBM23, RBM42, RBM45, RCAN2, RCAN3, RD3L, RDH16, REDIC1, RELT, REPS1, REXO5, RFLNB, RFPL2, RGS1, RGS21, RHOJ, RHOT1, RIC3, RIPK2, RIPOR2, RIPPLY2, RNASE10, RNASEH2C, RNF11, RNF114, RNF149, RNF169, RNF187, RNF212B, RNF25, RNF5, ROBO2, ROPN1, RPAP3, RPF1, RPL10A, RPL3, RPL6, RPL8, RPL9, RPP21, RPS10, RPS18, RPS25, RPS27L, RPS5, RPS6, RPS6KA5, RPS8, RPUSD3, RRP15, RSAD2, RSPH10B, RSPH10B2, RSRC1, RTCA, RTKN, RTKN2, RUFY3, RUVBL1, RXFP1, S100PBP, SAMD5, SAPCD1, SAR1A, SASS6, SATB1, SBSN, SCAF4, SCAND3, SCN2A, SCOC, SCP2, SCUBE3, SDK1, SDR9C7, SEC61A1, SELENBP1, SENP1, SENP7, SEPHS2, SEPSECS, SERP2, SERPINC1, SERPINE3, SERPINI2, SF3A3, SFMBT1, SFTA2, SGCZ, SH2D4A, SHANK2, SIGLEC12, SIGLEC6, SIK2, SIPA1, SIPA1L2, SKIC2, SKIL, SKP1, SKP2, SLC12A2, SLC14A1, SLC15A4, SLC16A7, SLC17A2, SLC1A7, SLC22A10, SLC22A17, SLC22A25, SLC25A27, SLC26A8, SLC29A1, SLC30A1, SLC30A6, SLC30A8, SLC30A9, SLC35A1, SLC35A3, SLC35E4, SLC35F1, SLC36A4, SLC37A4, SLC38A11, SLC39A10, SLC39A11, SLC39A7, SLC44A1, SLC44A4, SLC48A1, SLC4A1AP, SLC4A5, SLC66A3, SLC7A6, SLC7A7, SLC7A8, SLC9A5, SLC9A9, SLC9C1, SLCO2B1, SLIT2, SLITRK5, SLMAP, SMAD1, SMCHD1, SMIM18, SMIM2, SMPD4, SMPDL3B, SMYD3, SNRNP27, SNX22, SNX25, SNX27, SNX32, SOAT1, SOD1, SOFU1, SORBS2, SORCS3, SOS2, SOSTDC1, SOX1, SOX5, SPACA1, SPAST, SPATA1, SPATA17, SPCS2, SPCS3, SPDYE12, SPDYE5, SPESP1, SPINK5, SPINK6, SPMIP7, SPRYD4, SRBD1, SRP54, SRPK1, SRRM1, SRRM3, SSR1, SSTR2, ST3GAL5, ST6GAL1, ST8SIA4, STAM, STAMBP, STARD10, STAT1, STAT4, STAT6, STEAP1B, STK36, STK40, STPG1, STX7, STYXL1, SULF1, SURF6, SUSD1, SUZ12, SV2C, SYBU, SYNGR1, SYNGR2, SYNM, SYT17, SYT9, SYTL3, TAB1, TAC3, TADA1, TADA3, TAGLN3, TAP1, TAP2, TAPBP, TBC1D23, TBC1D30, TBC1D9B, TBL2, TBX6, TCF7, TCHP, TCN2, TCP11, TCP11L1, TDO2, TDRD5, TDRD6, TDRD9, TEKT2, TENM2, TERT, TESPA1, TET3, TFAP2E, TFB2M, THUMPD1, THY1, TIAM1, TIGD4, TLCD3B, TLR7, TM4SF20, TM9SF2, TMED6, TMEFF2, TMEM106C, TMEM120A, TMEM140, TMEM141, TMEM144, TMEM151A, TMEM18, TMEM181, TMEM232, TMEM245, TMEM248, TMEM25, TMEM253, TMEM35B, TMEM50A, TMEM52, TMPRSS4, TMPRSS7, TMTC2, TNF, TNFAIP3, TNFAIP6, TNFSF10, TNFSF4, TNIP1, TNKS, TNPO3, TNR, TNRC18, TNXB, TONSL, TP53I3, TP53INP1, TPCN2, TPRKB, TPST1, TRAPPC4, TREH, TRIM22, TRIM39-RPP21, TRIM5, TRIM6, TRMT13, TRPM1, TRPM3, TRPV2, TRPV4, TRPV5, TRPV6, TSBP1, TSC22D1, TSLIG1, TSLP, TSPAN33, TTC23, TTC27, TTC28, TTC36, TTK, TTLL2, TTLL3, TTLL4, TUB, TUBA3E, TUBAL3, TUBB, TUT4, TWIST2, TXNDC5, TYW1, TYW3, U2AF1L4, UBA52, UBAP1, UBE2G1, UBE2R2, UBLCP1, UBQLNL, UCP2, UEVLD, UGDH, UGT2A1, UGT2B4, UGT3A2, UIMC1, UNC13C, UPK1A, UPK2, URI1, UROD, USH2A, USP25, USP3, USP37, USP42, USP47, UST, UTP15, UTP4, UTP6, VAC14, VARS2, VDAC1, VIL1, VKORC1L1, VMA22, VPS28, VPS29, VPS37C, VPS53, VPS8, VRK2, WASHC3, WASHC4, WDFY4, WDR36, WDR91, WFDC13, WHR1, WIPF3, WNT3A, WNT9A, WSCD1, WWC1, WWOX, XCR1, XDH, XPR1, XRCC3, XRRA1, XYLT1, YEATS4, YIPF4, YPEL3, YWHAE, YWHAH, YWHAQ, ZBED3, ZBTB11, ZBTB20, ZBTB32, ZC3H10, ZC3H12C, ZDHHC20, ZDHHC3, ZDHHC4, ZFAND5, ZFHX2, ZFP57, ZFP90, ZFPM1, ZIC2, ZKSCAN3, ZKSCAN4, ZKSCAN8, ZMYM1, ZMYM4, ZMYND15, ZNF100, ZNF107, ZNF117, ZNF12, ZNF132, ZNF138, ZNF142, ZNF165, ZNF175, ZNF184, ZNF208, ZNF227, ZNF24, ZNF251, ZNF273, ZNF311, ZNF316, ZNF337, ZNF365, ZNF391, ZNF396, ZNF429, ZNF430, ZNF431, ZNF438, ZNF451, ZNF493, ZNF497, ZNF517, ZNF525, ZNF584, ZNF608, ZNF624, ZNF626, ZNF641, ZNF66, ZNF680, ZNF708, ZNF714, ZNF738, ZNF76, ZNF763, ZNF765, ZNF771, ZNF827, ZNF837, ZNF85, ZPBP, ZSCAN12, ZSCAN16, ZSCAN23, ZSCAN26, ZSCAN30, ZSWIM5, ZYG11A, ZYG11B

Column: 41598_2023_32569_MOESM1_ESM.xlsx-S10_Table_GSVA_signatures-S10_Table_GSVA_signatures_gene_symbols
Caption: were in coding regions (3′UTRs, 5′UTRs, synonymous and non-synonymous) (Fig. 1B and Supplemental Table **S1**)  Supplementary Tables
Genes (224): ACSL1, ADAR, AGT, AIM2, APOBEC3B, APOBEC3G, APOL3, ATF3, ATF5, BAG1, BARD1, BCL7B, BLVRA, BRCA1, BRCA2, BST2, BUB1, C2, CACNA1A, CAD, CAMK2A, CASP1, CASP10, CASP5, CBR1, CCL13, CCL7, CCL8, CCNA1, CCND2, CD2AP, CD38, CD4, CD69, CDC42EP1, CDK4, CDKN1A, CFB, CH25H, CHKA, CNTN6, COL3A1, CTSL, CXCL10, CXCL11, CXCL9, CXCR2, CYP2J2, DAB2, DEFB1, DLL1, DSC2, DUSP5, DUSP7, DYNLT1, DYSF, ECE1, EDN1, EIF2AK2, EIF2B1, EIF4ENIF1, ENPP2, EPB41, ETV4, F8, FAF1, FAS, FASLG, FGF1, FLNA, FOXO1, FTL, FUT4, GADD45B, GBP1, GBP2, GCH1, GCNT1, GLB1, GLS, GMPR, GPR161, GUK1, H2AC18, HBG2, HCAR3, HLA-DOA, HLA-DRB5, HS6ST1, HSP90AA1, IDO1, IFI16, IFI27, IFI35, IFI44, IFI44L, IFI6, IFIT1, IFIT5, IFITM1, IFITM2, IFITM3, IFNA2, IFNG, IFRD1, IGL, IKBKG, IL15, IL15RA, IL1RN, IL6, INPPL1, IRF2, IRF7, ISG15, ISG20, ITIH2, JAK2, JUP, KCNA3, KDELR2, KIF20B, KLF6, KPNB1, KRT8, LAG3, LAMP3, LAP3, LEPR, LGALS2, LGALS3BP, LGALS9, LGMN, LMNB1, LMO2, LY6E, MAP2K5, MCL1, MED1, MGLL, MMP16, MNDA, MRPS15, MSR1, MX1, MX2, MYD88, NAMPT, NFE2L3, NKTR, NMI, NR3C1, NUB1, NUPR1, OAS1, OAS2, OAS3, OSBPL1A, PALM2AKAP2, PATJ, PDGFB, PDGFRL, PGGT1B, PKD2, PLSCR1, PMAIP1, PML, PRKRA, PSMB9, PTCH1, RBCK1, RET, RGS1, RGS6, RPS9, RTP4, SAT1, SCARB2, SERPING1, SIT1, SLAMF1, SOCS1, SP100, SP110, SP140, SPIB, ST3GAL5, STAP1, STAT1, STAT2, STX11, SUPT3H, SYN2, TAF5L, TAP1, TAP2, TARBP1, TCN2, TFDP2, TGM1, TLR3, TLR7, TNFRSF11A, TNFSF10, TNK2, TOR1B, TRA2B, TRD, TRIM21, TRIM22, TRIM26, TRIM34, TRIM38, UBA7, UBE2L6, UBE2S, UBE3A, UNC93B1, USP18, VAMP5, WARS1, WT1, XAF1, ZNG1A

Column: 41598_2023_32569_MOESM1_ESM.xlsx-S10_Table_GSVA_signatures-Unnamed_1
Caption: were in coding regions (3′UTRs, 5′UTRs, synonymous and non-synonymous) (Fig. 1B and Supplemental Table **S1**)  Supplementary Tables
Genes (363): ACLY, ACSL1, ADAM19, ADAP2, ADAR, ADGRE2, ADM, AFF3, AGT, AIM2, AKAP10, ALOX12, ALOX5, ANXA4, APOBEC3B, APOBEC3G, APOL3, ATF3, ATF5, ATM, ATP13A1, B4GAT1, BAG1, BAK1, BARD1, BCL11A, BCL7B, BGN, BLNK, BLVRA, BLZF1, BRCA1, BRCA2, BST2, BUB1, C3AR1, CACNA1A, CAD, CALD1, CAMK2A, CAPN2, CASP1, CASP10, CASP5, CBR1, CCL13, CCL3L1, CCL4, CCL7, CCL8, CCNA1, CCND2, CCR1, CCR5, CCRL2, CD163, CD164, CD2AP, CD38, CD4, CD59, CD69, CD72, CD86, CDK17, CDKN1A, CENPA, CENPE, CFB, CFLAR, CH25H, CHI3L2, CHKA, CISH, CKB, CNTN6, CNTRL, COL3A1, COX17, CSF2RB, CTSL, CXCL10, CXCL11, CXCL2, CXCL9, CXCR2, CYBB, CYP19A1, CYP2J2, DAB2, DEFA1, DEFB1, DHFR, DLL1, DMXL1, DNMT1, DRAP1, DSC2, DUSP5, DUSP7, DYNLT1, DYSF, E2F1, ECE1, EDN1, EGR1, EIF2AK2, EIF2B1, EIF4ENIF1, ELF1, ELF4, ENPP2, EPB41, ETV4, ETV6, F8, FAF1, FAS, FASLG, FBXW2, FCGR1A, FCMR, FGF1, FLNA, FMR1, FOXO1, FPR2, FTL, FUT4, GADD45B, GBP1, GBP2, GCH1, GCNT1, GLS, GMPR, GPI, GPR161, GUK1, H2AC18, HBG2, HCAR3, HHEX, HK2, HLA-DOA, HS6ST1, HSP90AA1, HSPA1A, HSPA1L, IDO1, IFI16, IFI27, IFI35, IFI44, IFI6, IFIT1, IFIT5, IFITM1, IFITM2, IFITM3, IFNB1, IFNG, IFRD1, IGL, IKBKE, IKBKG, IL15, IL15RA, IL18BP, IL18R1, IL1RN, IL6, IL7, INPP5D, INPPL1, IRF1, IRF2, IRF4, IRF7, IRF9, ISG15, ISG20, ITGAL, ITGAX, JAK2, JCHAIN, JUP, KCNA3, KCNMB1, KDELR2, KIF20B, KLF2, KLF6, KLRB1, KPNB1, KRT8, LAG3, LAMP3, LANCL1, LAP3, LBR, LEPR, LGALS2, LGALS3BP, LGALS9, LGMN, LILRA1, LMNB1, LMO2, LTA, LTB4R, LY6E, LYN, MAP2K5, MAP3K8, MARCKS, MBNL1, MCL1, MED1, MEF2A, MFHAS1, MGLL, MNDA, MRPS15, MS4A7, MSR1, MX1, MX2, MYD88, NAMPT, NAPSA, NBN, NCF1, NCOA2, NEBL, NEK4, NFE2L3, NKTR, NMI, NOTCH1, NR3C1, NR4A3, NUB1, NUPR1, OAS1, OAS2, OAS3, PALM2AKAP2, PATJ, PAX5, PAX8, PDE4B, PDGFB, PDGFRL, PFKFB3, PFKP, PIM2, PKD2, PLEK, PLSCR1, PMAIP1, PML, PMS2, PPP2R2A, PRKAG1, PRKRA, PRKX, PSMB8, PSMB9, PTCH1, PTGER2, RALB, RASGRP1, RBBP6, RBCK1, RERE, RGS1, RGS6, RIN1, RIPK1, RIPK3, RIPOR2, RNF114, RPS6KA5, RPS9, RRBP1, RTP4, SAT1, SCARB2, SDS, SELL, SERPIND1, SERPING1, SFTPB, SIDT2, SIT1, SLAMF1, SMO, SNX2, SOCS1, SOS1, SP100, SP110, SP140, SPIB, SPTA1, SPTLC2, SRRM2, SSB, ST3GAL5, STAP1, STAT1, STAT2, STOML2, STX11, SUPT3H, TANK, TAP1, TAP2, TAPBP, TARBP1, TBX21, TCN2, TFDP2, TFF1, TGM1, THY1, TLR1, TLR3, TLR7, TNFAIP2, TNFRSF11A, TNFSF10, TNK2, TOR1B, TRA2B, TRD, TRG, TRIM21, TRIM22, TRIM26, TRIM34, TRIM38, TSPAN15, TXK, UBA7, UBE2L6, UBE2S, UBE3A, UBQLN2, UNC93B1, USP15, USP18, USP25, USPL1, UVRAG, VAMP5, WARS1, WIPF1, WT1, XAF1, ZNF107, ZNG1A

Column: 41598_2023_32569_MOESM1_ESM.xlsx-S10_Table_GSVA_signatures-Unnamed_2
Caption: were in coding regions (3′UTRs, 5′UTRs, synonymous and non-synonymous) (Fig. 1B and Supplemental Table **S1**)  Supplementary Tables
Genes (112): ACLY, ACSL1, AFF2, AIM2, AKAP10, APOL3, ATF3, ATM, C1QB, C4A, CALD1, CASP1, CASP10, CCL8, CCND2, CCR5, CD38, CDKN1A, CFB, CKB, CLEC10A, CPT1B, CSF2RB, CTNND2, CXCL10, CXCL11, CXCL9, CYBB, EDN1, EPB41, ETAA1, ETV4, F8, FAS, FBLN1, FBXL2, FCGR1A, FLII, GADD45B, GBP1, GBP2, GCH1, GCNT1, GLS, GSTM5, HBG2, HHEX, HP, ICAM1, IDO1, IFI27, IFI44, IFNG, IL15, IL15RA, IL18BP, IL1A, IL7, IRF1, IRF8, JAK2, JCHAIN, KLF2, LAP3, LIMK2, LMNB1, MMP25, MRPS15, MSR1, NET1, NIN, NKTR, NLRP1, NR3C1, OAS1, OAS3, P2RY13, PCDH9, PLA2G4C, PLEK, POLR2B, PSMB9, PTCH1, RALB, RGS1, SERPIND1, SERPING1, SFTPB, SLAMF1, SLC1A5, SOCS1, SP100, SPRY4, SRRM2, STAT1, STAT2, STX11, TAP1, TAP2, TBX21, TENM1, TFF1, TNFAIP2, TNFSF10, UBD, UBE2C, UBE2L6, UBE3A, VAMP5, VSNL1, WARS1, XRN1

Column: 41598_2023_32569_MOESM1_ESM.xlsx-S10_Table_GSVA_signatures-Unnamed_3
Caption: were in coding regions (3′UTRs, 5′UTRs, synonymous and non-synonymous) (Fig. 1B and Supplemental Table **S1**)  Supplementary Tables
Genes (92): ACE2, ANKRD22, ANTXR2, APOBEC3F, B3GNT7, B4GALNT2, BBC3, BCL2L13, BEST3, BMP4, BTN3A1, BTN3A3, C1orf141, C21orf91, CACNB4, CARD16, CASP7, CBR3, CD274, CEMIP, CENPT, CLEC7A, CLTRN, DDX60L, FAM90A1, FBXO6, FER1L6, FRMPD1, GBP5, GIMAP2, HDX, HELZ2, HLA-B, HLA-F, HSPG2, IFNK, IL22RA1, KBTBD8, KCNB2, KIAA0040, LHFPL2, MAK, MALT1, MASTL, MMP13, NCOA7, NLRC5, NWD2, OGFR, PARP14, PLA2G4E, PLAAT2, PLEKHA4, PPARGC1A, PPIF, PRDM8, PRKD2, PROX1, RASGRP3, RBM11, RBM43, RNF122, RUNX2, SECTM1, SIDT1, SLC13A5, SLC15A3, SLC16A12, SLC25A28, SLC25A36, SLC28A3, SLFN5, SP140L, STARD5, SYNPO2, TAGAP, TCF4, TENT5C, TMEM140, TMEM229B, TNF, TRANK1, TREX1, TRIM25, TRIML2, TRPM6, UBA7, WFDC5, ZFP42, ZHX2, ZNF107, ZNF608

Column: 41598_2023_32569_MOESM1_ESM.xlsx-S10_Table_GSVA_signatures-Unnamed_4
Caption: were in coding regions (3′UTRs, 5′UTRs, synonymous and non-synonymous) (Fig. 1B and Supplemental Table **S1**)  Supplementary Tables
Genes (282): ABCB10, ACLY, ACSL1, ADAR, ADM, AGT, AIM2, AKAP10, ALOX12, ANXA4, APOBEC3B, APOBEC3G, APOL3, ATF3, ATF5, ATM, B4GAT1, BAG1, BARD1, BCL11A, BCL7B, BLVRA, BLZF1, BRCA1, BRCA2, BRD4, BST2, C3AR1, CAD, CALD1, CAMK2A, CAPN2, CASK, CASP1, CASP10, CASP5, CBR1, CCL13, CCL3L1, CCL7, CCL8, CCNA1, CCND2, CCR1, CCR5, CCR7, CCRL2, CD164, CD2AP, CD38, CD4, CD47, CD59, CD69, CDKN1A, CENPE, CFB, CFLAR, CHKA, CKB, CNTN6, CNTRL, COL3A1, CSF2RB, CTSL, CXCL10, CXCL11, CXCL9, CXCR2, CYBB, CYP19A1, CYP2J2, DEFB1, DLL1, DSC2, DUSP5, DUSP7, DYNLT1, DYSF, E2F1, ECE1, EDN1, EGR1, EIF2AK2, EIF2B1, EIF4ENIF1, ENPP2, EPB41, ERCC4, ETV4, ETV6, F8, FAF1, FAS, FASLG, FCER1G, FGF1, FGF13, FGL2, FLNA, FMR1, FOXO1, FTL, FUT4, GADD45B, GBP1, GBP2, GCH1, GCNT1, GLB1, GLS, GMPR, GPR161, GSTM5, GUK1, H2AC18, HBG2, HHEX, HLA-DOA, HS6ST1, HSP90AA1, HSPA1A, IDO1, IFI16, IFI27, IFI35, IFI44, IFI6, IFIT1, IFIT5, IFITM1, IFITM2, IFITM3, IFNW1, IFRD1, IGL, IKBKG, IL15, IL15RA, IL18R1, IL1RN, IL6, IL7, INPPL1, IRF1, IRF2, IRF7, IRF8, ISG15, ISG20, ITIH2, JAK2, JCHAIN, JUP, KCNA3, KDELR2, KIF20B, KLF6, KPNB1, KRT8, LAG3, LAMP3, LAP3, LEPR, LGALS2, LGALS3BP, LGALS9, LGMN, LMNB1, LMO2, LY6E, LYN, MAP2K5, MARCKS, MBNL1, MCL1, MED1, MEF2A, MGLL, MLF1, MMP16, MNDA, MRPS15, MS4A7, MSR1, MX1, MX2, MYD88, NAMPT, NCF1, NFE2L3, NKTR, NMI, NPTX1, NR3C1, NUB1, NUPR1, OAS1, OAS2, OAS3, OSBPL1A, PALM2AKAP2, PATJ, PAX8, PDGFB, PDGFRL, PKD2, PLEK, PLSCR1, PMAIP1, PML, PPP2R2A, PRKAG1, PRKRA, PSMB9, PTCH1, PTGER2, RALB, RBBP6, RBCK1, RERE, RGS1, RGS6, RPS6KA5, RTP4, SAT1, SCARB2, SDS, SELL, SERPIND1, SERPING1, SFT2D2, SIT1, SLC30A4, SOCS1, SOS1, SP100, SP110, SP140, SPIB, SRRM2, ST3GAL5, STAP1, STAT1, STAT2, STX11, SUPT3H, TAP1, TAP2, TARBP1, TBX21, TCN2, TFDP2, TFF1, TGM1, THY1, TLR3, TLR7, TNFAIP3, TNFRSF11A, TNFSF10, TNK2, TOR1B, TRA2B, TRD, TRIM21, TRIM22, TRIM34, TRIM38, UBA7, UBE2C, UBE2L6, UBE2S, UNC93B1, USP18, USP25, WARS1, WIPF1, WT1, XAF1, ZNF107, ZNG1A

Column: 41598_2023_32569_MOESM1_ESM.xlsx-S10_Table_GSVA_signatures-Unnamed_5
Caption: were in coding regions (3′UTRs, 5′UTRs, synonymous and non-synonymous) (Fig. 1B and Supplemental Table **S1**)  Supplementary Tables
Genes (54): ACSL1, AIM2, APOL3, ATF3, CASP1, CASP10, CCL8, CCND2, CD38, CDKN1A, CFB, CXCL10, CXCL11, CXCL9, EDN1, EPB41, ETV4, F8, FAS, GADD45B, GBP1, GBP2, GCH1, GCNT1, GLS, HBG2, IDO1, IFI27, IFI44, IL15, IL15RA, JAK2, LAP3, LMNB1, MRPS15, MSR1, NKTR, NR3C1, OAS1, OAS3, PSMB9, PTCH1, RGS1, SERPING1, SOCS1, SP100, STAT1, STAT2, STX11, TAP1, TAP2, TNFSF10, UBE2L6, WARS1

Column: 41598_2023_32569_MOESM1_ESM.xlsx-S10_Table_GSVA_signatures-Unnamed_6
Caption: were in coding regions (3′UTRs, 5′UTRs, synonymous and non-synonymous) (Fig. 1B and Supplemental Table **S1**)  Supplementary Tables
Genes (199): ACSL1, ADAR, AGT, AIM2, APOBEC3B, APOBEC3G, APOL3, ATF3, ATF5, BAG1, BARD1, BCL7B, BLVRA, BRCA1, BRCA2, BST2, CAD, CAMK2A, CASP1, CASP10, CASP5, CBR1, CCL13, CCL7, CCL8, CCNA1, CCND2, CD2AP, CD38, CD4, CD69, CDKN1A, CFB, CHKA, CNTN6, COL3A1, CTSL, CXCL10, CXCL11, CXCL9, CXCR2, CYP2J2, DEFB1, DLL1, DSC2, DUSP5, DUSP7, DYNLT1, DYSF, ECE1, EDN1, EIF2AK2, EIF2B1, EIF4ENIF1, ENPP2, EPB41, ETV4, F8, FAF1, FAS, FASLG, FGF1, FLNA, FOXO1, FTL, FUT4, GADD45B, GBP1, GBP2, GCH1, GCNT1, GLS, GMPR, GPR161, GUK1, H2AC18, HBG2, HLA-DOA, HS6ST1, HSP90AA1, IDO1, IFI16, IFI27, IFI35, IFI44, IFI6, IFIT1, IFIT5, IFITM1, IFITM2, IFITM3, IFRD1, IGL, IKBKG, IL15, IL15RA, IL1RN, IL6, INPPL1, IRF2, IRF7, ISG15, ISG20, JAK2, JUP, KCNA3, KDELR2, KIF20B, KLF6, KPNB1, KRT8, LAG3, LAMP3, LAP3, LEPR, LGALS2, LGALS3BP, LGALS9, LGMN, LMNB1, LMO2, LY6E, MAP2K5, MCL1, MED1, MGLL, MNDA, MRPS15, MSR1, MX1, MX2, MYD88, NAMPT, NFE2L3, NKTR, NMI, NR3C1, NUB1, NUPR1, OAS1, OAS2, OAS3, PALM2AKAP2, PATJ, PDGFB, PDGFRL, PKD2, PLSCR1, PMAIP1, PML, PRKRA, PSMB9, PTCH1, RBCK1, RGS1, RGS6, RTP4, SAT1, SCARB2, SERPING1, SIT1, SOCS1, SP100, SP110, SP140, SPIB, ST3GAL5, STAP1, STAT1, STAT2, STX11, SUPT3H, TAP1, TAP2, TARBP1, TCN2, TFDP2, TGM1, TLR3, TLR7, TNFRSF11A, TNFSF10, TNK2, TOR1B, TRA2B, TRD, TRIM21, TRIM22, TRIM34, TRIM38, UBA7, UBE2L6, UBE2S, UNC93B1, USP18, WARS1, WT1, XAF1, ZNG1A

Column: 41598_2023_32569_MOESM1_ESM.xlsx-S10_Table_GSVA_signatures-Unnamed_7
Caption: were in coding regions (3′UTRs, 5′UTRs, synonymous and non-synonymous) (Fig. 1B and Supplemental Table **S1**)  Supplementary Tables
Genes (13): DHX29, DHX58, FADD, IFIH1, MAVS, RIGI, RIPK1, RNF122, RNF125, TNFAIP2, TRAF3, TRAF6, TRIM25

Column: 41598_2023_32569_MOESM1_ESM.xlsx-S10_Table_GSVA_signatures-Unnamed_8
Caption: were in coding regions (3′UTRs, 5′UTRs, synonymous and non-synonymous) (Fig. 1B and Supplemental Table **S1**)  Supplementary Tables
Genes (13): CGAS, DDX41, DHX36, DHX9, IFI16, IFIH1, IRF3, LRRFIP1, MRE11, PYHIN1, STING1, TBK1, ZBP1

Column: 41598_2023_32569_MOESM1_ESM.xlsx-S10_Table_GSVA_signatures-Unnamed_9
Caption: were in coding regions (3′UTRs, 5′UTRs, synonymous and non-synonymous) (Fig. 1B and Supplemental Table **S1**)  Supplementary Tables
Genes (129): ACLY, ACSL1, ADGRE2, AK3, AKAP10, AMPD3, APOL3, ARID3A, ARSL, ASAP1, B4GALT5, BCL2A1, BHLHE41, BHMT, BIRC3, BRCA1, CALD1, CASP1, CASP10, CCL15, CCL20, CCL23, CCL3L1, CD37, CD38, CD83, CDKN3, CKB, CR2, CTNND2, CXCL1, CXCL2, CXCL3, CXCL8, CYP27B1, DAB2, EBI3, EGR1, EGR2, EPB41, EREG, ETAA1, F3, FABP1, FBXL2, FCER2, FCGR2A, FLNA, G0S2, GBP1, GCH1, GJB2, GLS, GMIP, GP1BA, GRK3, HCAR3, HHEX, HOMER2, HP, ICAM1, IDO1, IFI44, IKBKG, IL16, IL18, IL1A, IL1B, IL1RN, IL6, INHBA, INSIG1, ITGA6, KITLG, KLF1, KMO, LGALS3BP, MAP3K4, MARCKS, MGLL, MMP19, MN1, MRPS15, MSC, MTF1, MX1, NAMPT, NELL2, NFKB1, NFKB2, NFKBIA, NFKBIZ, NKX3-2, NR3C1, OAS3, PATJ, PDE4DIP, PDPN, PIAS4, PLAUR, PTGES, PTGS2, RELB, RPGR, RPS9, SDC4, SERPIND1, SFRP1, SH3BP5, SLAMF1, SLC30A4, SOD2, SPI1, SSPN, STAT4, TAF15, TAP2, TBX3, TFF1, TNF, TNFAIP2, TNFAIP3, TNFRSF11A, TRAF1, TSC22D1, TYROBP, UBE2C, VEGFA, WT1

Column: 41598_2023_32569_MOESM1_ESM.xlsx-S10_Table_GSVA_signatures-Unnamed_10
Caption: were in coding regions (3′UTRs, 5′UTRs, synonymous and non-synonymous) (Fig. 1B and Supplemental Table **S1**)  Supplementary Tables
Genes (12): C1QA, C1QB, C1QC, C2, C3, C4BPA, C4BPB, C5, C6, C7, C9, CFP

Column: 41598_2023_32569_MOESM1_ESM.xlsx-S10_Table_GSVA_signatures-Unnamed_11
Caption: were in coding regions (3′UTRs, 5′UTRs, synonymous and non-synonymous) (Fig. 1B and Supplemental Table **S1**)  Supplementary Tables
Genes (9): COX17, COX6A2, COX6B1, NDUFA5, NDUFA9, NDUFAB1, NDUFAF2, UQCR10, UQCRQ

Column: 41598_2023_32569_MOESM1_ESM.xlsx-S10_Table_GSVA_signatures-Unnamed_12
Caption: were in coding regions (3′UTRs, 5′UTRs, synonymous and non-synonymous) (Fig. 1B and Supplemental Table **S1**)  Supplementary Tables
Genes (40): ACO2, CS, DLAT, DLD, DLST, FH, GLUD1, IDH1, IDH2, IDH3A, IDH3B, IDH3G, MDH2, MPC1, MPC2, OGDH, OGDHL, PDHA1, PDHA2, PDHB, PDHX, PDK1, PDK2, PDK3, PDK4, PDP1, PDP2, PDPR, SDHA, SDHAF1, SDHAF2, SDHAF3, SDHAF4, SDHB, SDHC, SDHD, SUCLA2, SUCLG1, SUCLG2, SUGCT

Column: 41598_2023_32569_MOESM1_ESM.xlsx-S10_Table_GSVA_signatures-Unnamed_13
Caption: were in coding regions (3′UTRs, 5′UTRs, synonymous and non-synonymous) (Fig. 1B and Supplemental Table **S1**)  Supplementary Tables
Genes (20): ALDH1A1, ALDH2, ALDOB, ENO1, FBP1, G6PD, GALE, GAPDH, GOT1, HKDC1, LDHB, PCK1, PFKFB2, PFKP, PGM1, PKLR, RGN, SLC2A1, SLC2A5, SLC37A4

Column: 41598_2023_32569_MOESM1_ESM.xlsx-S10_Table_GSVA_signatures-Unnamed_14
Caption: were in coding regions (3′UTRs, 5′UTRs, synonymous and non-synonymous) (Fig. 1B and Supplemental Table **S1**)  Supplementary Tables
Genes (53): ABCD1, ABCD2, ABCD3, ACAA2, ACACB, ACAD11, ACADL, ACADM, ACADS, ACADVL, ACAT1, ACAT2, ACOX1, ACOX2, ACOX3, ACOXL, ACSBG2, ACSL5, ADIPOQ, AKT2, AUH, BDH2, CPT1A, CPT2, CROT, DECR1, ECHDC1, ECHDC2, ECHS1, ECI1, ECI2, EHHADH, ETFA, ETFB, ETFDH, FABP1, GCDH, HADH, HADHA, HADHB, HIBCH, HSD17B4, IRS1, IRS2, IVD, LEP, PEX2, PEX5, PEX7, SESN2, SLC25A17, SLC27A2, TWIST1

Column: 41598_2023_32569_MOESM1_ESM.xlsx-S10_Table_GSVA_signatures-Unnamed_15
Caption: were in coding regions (3′UTRs, 5′UTRs, synonymous and non-synonymous) (Fig. 1B and Supplemental Table **S1**)  Supplementary Tables
Genes (10): DUSP1, FOS, GPX1, GPX3, GPX4, PRDX1, PRDX3, PRDX4, PRDX5, S100A9

Column: 41598_2023_32569_MOESM1_ESM.xlsx-S10_Table_GSVA_signatures-Unnamed_16
Caption: were in coding regions (3′UTRs, 5′UTRs, synonymous and non-synonymous) (Fig. 1B and Supplemental Table **S1**)  Supplementary Tables
Genes (10): ATP5MG, COX17, COX6A2, COX6B1, NDUFA5, NDUFA9, NDUFAB1, NDUFAF2, UQCR10, UQCRQ
